Paper: PMC11773088
Gene lists read by software from the paper's tables and supplementary files (Rummagene). Names were converted to human gene symbols, whatever the organism studied; row order is not kept.

Column: mmc4.xlsx-Sheet1-Unnamed_1
Genes (241): LY6E, SPINK1, PPP1R1B, BST2, PLTP, S100A2, PPIF, CCL3L3, HSPA1B, LIMD2, TFPI, RARRES2, CTSE, PRAC1, AQP1, HSPH1, HTN1, PTGS2, CD74, MT1M, LEFTY1, ANKRD36C, RGS16, CALML5, AZGP1, PHLDA1, TSPAN1, RHOV, CTTN, KRT15, KRT19, TFF2, ACTG2, VCX3A, COL9A3, PAGE5, PLAUR, TTYH1, KRT17, SLC22A1, ANXA1, KRT14, FGGY, MDK, CCL20, LSP1, MGP, HPX, DDIT4, ALDH1A1, MSLN, EREG, LGALS1, IGFBP6, EPCAM, PYGB, SERPINA7, REG4, VMO1, NUPR1, PCLAF, LYZ, HLA-DQA1, AKR1C1, TACSTD2, ANKRD22, LY6K, CDKN2A, SCRG1, ETFRF1, C4BPB, BGN, S100A9, CXCL1, CEACAM5, KRT81, SNORC, ALDH3A1, ISG15, PLAT, RBP1, MT1G, OLFM4, COL6A1, IGF2, SIX3, PTGDS, HLA-DRB5, RPS4Y1, SOD3, ACOX2, TM4SF4, ANPEP, GCLC, ITGB8, CYBA, LY6D, A1BG, NQO1, PAGE2, PAGE1, TCIM, CYP2A6, PCCA, MLN, CYP2E1, CYP2D6, ALDH1L1, FABP7, CEL, IFITM1, AARD, BHMT, HPD, MUC5B, COL6A2, DUSP5, RBP4, ALDH2, MIA, CYP1B1, LAMA5, KLK10, PDZK1IP1, GAGE12H, MARCKSL1, VCAN, GLUL, FSCN1, KRT6A, PAGE2B, SUPT5H, PCP4, KRT5, TMEM176A, LYPD2, SPP1, AKR1B10, GDF15, CCL26, TPM2, RARRES1, CPS1, COL4A2, APOM, ID1, IFI6, WFDC2, CYP2C9, TNNC2, IFI27, SDC4, S100P, LCN15, HLA-DRB1, CKB, TM7SF2, PSCA, COX8C, VCX2, SUCNR1, GLB1, NPW, COL1A1, MARCKS, MMP7, CCN2, RGS2, ANGPTL3, BTG2, SPRR1B, CP, KRT23, ASCL2, TRPM4, ACTA2, OBP2B, CXCL2, DPYSL3, BNIP3, CCL25, TFF3, HSPA6, GAGE2A, AGR2, STAT1, REG1A, CXCL3, CD55, PLA2G2A, DPEP1, MT1H, TNNT3, AGR3, DMBT1, FERMT1, CRYAB, PRAP1, AGXT, AKR1C2, SLC60A1, CHI3L1, REG3A, PRSS23, PCSK1N, NTS, MUC17, BCL2A1, GGH, CRABP1, SYT7, KLK1, ITM2A, CRYM, COL16A1, JPT1, CALML3, TSHZ2, IGFBP5, TAGLN, MAP1B, GPX2, SYT8, CXCL14, MAFB, AHSG, FBXO32, TMEM176B, RHOBTB3, CYP3A4, LHX9, ZFAND2A, COXFA4L2, CCL3, SNCG, MEX3A, TSEN34, SAA1, KRT7, HES1, GZMB

Column: mmc5.xlsx-sheet1-Table_S4_Respresentive_DEGs_located_in_CNV_regions
Genes (38): AGR3, CALML5, GGH, TMEM176A, PTGS2, COL16A1, HSPA1B, CALML3, SLC60A1, HLA-DRB1, MARCKSL1, WFDC2, BTG2, JPT1, LAMA5, LY6E, TMEM176B, FERMT1, IGF2, SYT8, MSLN, TTYH1, CTSE, ISG15, ETFRF1, AARD, HES1, LIMD2, BHMT, NPW, TNNC2, ALDH3A1, MEX3A, IFI6, TSEN34, FSCN1, FABP7, S100A9

Column: mmc6.xlsx-Sheet1-Table_S5_The_top_10_key_TFs_of_each_subcluster
Genes (10): ETV1, IRF4, ZNF548, JUNB, E2F3, ZNF823, ZNF460, NFKB1, FOXA1, LBX2

Column: mmc6.xlsx-Sheet1-Unnamed_1
Genes (10): PAX7, KLF12, E2F2, ILF2, CREB5, CREB3L2, GCM1, E2F1, FOXC1, HOXB13

Column: mmc6.xlsx-Sheet1-Unnamed_2
Genes (10): ZNF805, CEBPA, TEAD4, TEF, HOXB6, CRX, GATA4, ZNF718, ELK4, HOXD1

Column: mmc6.xlsx-Sheet1-Unnamed_3
Genes (10): MXD3, HOXA1, ZEB2, PRRX2, MXD1, MAFA, IRF1, FOSB, STAT1, BHLHE41

Column: mmc6.xlsx-Sheet1-Unnamed_4
Genes (10): HMG20B, THRA, PRRX2, ONECUT3, RFXANK, E2F1, ZBTB40, ETV4, IRF7, ILF2

Column: mmc6.xlsx-Sheet1-Unnamed_5
Genes (10): CEBPE, ELK3, GMEB1, OVOL1, E4F1, THAP11, ZNF580, NFATC1, GFI1, FOXJ2

Column: mmc6.xlsx-Sheet1-Unnamed_6
Genes (10): ZNF324B, CLOCK, ELK1, TFE3, NKX6-2, ZNF704, MYCN, MAFF, HOXC11, FOXK2

Column: mmc6.xlsx-Sheet1-Unnamed_7
Genes (10): TP53, ZNF317, HDX, LHX9, ZNF616, ARID3A, MAFA, HOXA5, HOXD1, CDX2

Column: mmc6.xlsx-Sheet1-Unnamed_8
Genes (10): PITX1, CEBPA, USF2, FOXQ1, POU4F1, CEBPB, FOXC2, E2F1, TFDP1, JUNB

Column: mmc6.xlsx-Sheet1-Unnamed_9
Genes (10): ILF2, DLX1, HOXB2, LHX3, DLX2, DLX4, HMGA1, HSF1, VDR, HOXB6

Column: mmc6.xlsx-Sheet1-Unnamed_10
Genes (10): MSX1, PURA, HOXD13, FOSB, POU3F1, MYB, TLX3, ZNF736, NKX2-3, HOXC6

Column: mmc6.xlsx-Sheet1-Unnamed_11
Genes (10): SFPQ, SIX4, RELA, ZNF532, YY2, SMAD1, THRB, BATF3, BNC2, SMAD3

Column: mmc6.xlsx-Sheet1-Unnamed_12
Genes (10): SP5, IRF2, NFATC2, ZFP64, ZNF740, HOXB13, ETV4, TCF7L2, CEBPD, POU5F1

Column: mmc6.xlsx-Sheet1-Unnamed_13
Genes (10): ZNF681, PBX1, ZNF654, ELF4, MAF, RFX5, YY1, SOX12, ZNF302, TFE3

Column: mmc6.xlsx-Sheet1-Unnamed_14
Genes (10): ZNF487, HOXC6, DRGX, ONECUT3, ZNF33A, SOX8, HOXC9, SPDEF, TCF7L1, HOXC8

Column: mmc6.xlsx-Sheet1-Unnamed_15
Genes (10): LTF, ERG, MAFK, MZF1, NFIA, HES2, ZFP82, ZNF644, RARG, NKX2-1

Column: mmc6.xlsx-Sheet1-Unnamed_16
Genes (10): HES7, NFYA, POU3F1, MAFB, TP73, HES5, EOMES, GATA2, POU2F1, ZNF555

Column: mmc6.xlsx-Sheet1-Unnamed_17
Genes (10): ZNF675, E2F7, SP5, FOXI1, ARID3A, MYBL2, PAX4, RFX3, GFI1, ZNF287

Column: mmc6.xlsx-Sheet1-Unnamed_18
Genes (10): ETV1, HOXD9, ZBTB40, TAL2, ETV2, NFIC, ZNF354A, VDR, ZNF182, NFATC3

Column: mmc6.xlsx-Sheet1-Unnamed_19
Genes (10): HMGA1, EN2, IRF3, GCM1, ZNF320, FOSL1, PDX1, PRDM1, IRF1, NR2F1

Column: mmc6.xlsx-Sheet1-Unnamed_20
Genes (10): ZNF696, SMAD3, PAXIP1, SP2, HOXB2, SMARCC2, TFAP2C, ZNF219, ZNF707, TBX3

Column: mmc6.xlsx-Sheet1-Unnamed_21
Genes (10): SREBF2, SOX8, ELF3, FOSL1, ZNF564, IKZF2, HOXC11, RARB, ZNF48, ZNF544

Column: mmc6.xlsx-Sheet1-Unnamed_22
Genes (10): SOX21, MAFB, IRX3, TBX20, JUND, NFE2, VAX2, CEBPB, GATA3, ZBTB16

Column: mmc6.xlsx-Sheet1-Unnamed_23
Genes (11): IRF4, NR1I2, ONECUT2, ELF1, BCLAF1, HNF4G, CDX2, BARX2, NR5A2, YY1, ARID3A

Column: mmc6.xlsx-Sheet1-Unnamed_24
Genes (8): PPARG, FEV, NR1I2, GATA4, CHURC1, ELF1, NFIC, HOXA7

Column: mmc6.xlsx-Sheet1-Unnamed_25
Genes (10): NFYC, HINFP, EHF, STAT5A, E2F8, MYOD1, BHLHE41, ZNF586, IRF2, IRF5

Column: mmc6.xlsx-Sheet1-Unnamed_26
Genes (10): ZNF880, RARB, ZNF273, PITX2, PAX5, STAT6, ISX, ZNF582, CREB3L2, USF2

Column: mmc6.xlsx-Sheet1-Unnamed_27
Genes (10): STAT1, KLF6, FOXN4, ZNF541, ETS2, DLX4, ZNF300, FOXO1, USF1, ZNF487

Column: mmc6.xlsx-Sheet1-Unnamed_28
Genes (10): HOXD9, KLF9, HLF, WT1, IRF7, FOXO4, NFE2L1, CEBPB, CEBPD, NR2F6

Column: mmc6.xlsx-Sheet1-Unnamed_29
Genes (10): NR1I3, GATA2, MAFB, RUNX3, HLF, NR1I2, POLR3A, FLI1, CEBPD, ATF5

Column: mmc6.xlsx-Sheet1-Unnamed_30
Genes (10): CDX2, HOXA5, YY1, MXD1, ELK4, IRF4, NFATC1, HOXB8, DLX2, HOXB9

Column: mmc7.xlsx-Sheet1-Unnamed_1
Genes (161): DLX4, NKX2-1, STAT6, JUND, RFX5, NFIC, ELF4, FEV, ZBTB40, NFE2L1, SFPQ, HLF, STAT1, IRF1, CEBPA, YY1, ZNF555, ZNF582, ZNF577, PRDM1, NFE2L3, THAP11, BATF3, MAFK, NFATC2, HES5, MYBL2, SOX12, CREB3L2, GATA2, ZNF707, JUNB, IRF7, ELK1, SMAD3, FOXQ1, PPARG, ERG, HOXA7, HOXB13, ZNF653, IRF2, NR2F6, NR1I2, TFE3, ZNF695, ZNF580, ONECUT3, HES2, ZNF300, GFI1, MAFF, NFE2, BHLHE41, POLR3A, FOXN4, RFXANK, PAX4, ZNF880, ZNF287, VAX2, VDR, ETV1, HOXB2, DLX1, ZNF544, TP53, PDX1, ZFY, THRA, BCLAF1, RUNX3, HOXC8, FOXO1, FOSB, HINFP, ZNF273, CLOCK, CEBPD, GATA5, TFAP2C, CDX2, TP73, ELF1, ZNF654, HOXA5, HSF4, IRF4, FOXJ2, ILF2, CHURC1, GATA3, ZNF740, KLF9, NR1I3, E2F1, HNF4G, NKX2-3, BHLHE40, MYOD1, E2F7, RARB, E2F8, POU3F1, PAX7, PURA, WT1, ARID3A, BARX2, TBX20, HOXC6, ZNF644, CEBPG, SP5, FOSL1, SMAD1, MAF, MYB, CEBPE, OVOL1, PLAGL1, FOXI1, PITX1, TFDP1, ELF3, POU5F1, ZBTB16, ETV4, ZNF532, HOXB6, ELK3, CEBPB, ZNF487, PAX5, HOXC11, HSF1, FLI1, MZF1, SOX21, LHX3, SOX8, THRB, DLX2, SREBF2, HOXD13, HOXD1, PRRX2, LTF, TCF7L2, KLF6, MAFB, USF2, ZNF219, HMGA1, E2F2, HMG20B, HOXA9, FOXO4, TCF7L1, HOXA13, IRF3

Column: mmc7.xlsx-Sheet1-Unnamed_2
Genes (519): AKAP9, ELN, CASP3, SETBP1, HOXA9, PAX3, MN1, ZNF384, GSK3B, SMARCE1, PCM1, ELF4, KEAP1, PRKAR1A, CRTC3, ABL1, PDGFRA, POU5F1, GAS7, CTNNA1, ZNF521, CTNND1, GLI1, POLG, IDH2, ERC1, IKZF1, RPN1, RECQL4, SKI, SBDS, EED, POLR2A, HEY1, BIRC3, PPFIBP1, YWHAE, GOLGA5, SLC45A3, IL21R, APC, IKZF3, MNX1, SOX2, QKI, POLQ, MYH9, TPR, FOXO1, NBN, ACVR1B, PBRM1, SUZ12, NCOR2, PTEN, MAP2K2, CTNND2, ZNF331, FADD, SMAD2, AKT3, ARID1A, PLEC, COL2A1, PPARG, PDGFB, CARS1, TNRC18, TEC, CD274, RARA, ACVR2A, SS18, FLI1, RSPO3, CREB3L1, NCOR1, RAD21, CASP9, THRAP3, MLLT6, GPC3, FBLN2, MSI2, TFRC, WIF1, DNMT3A, NDRG1, HOOK3, NUP214, SIX2, PABPC1, SPOP, JUN, FGFR1, ZFHX3, HLF, KMT2A, FHIT, ESR1, KIT, BCL3, PIM1, RXRA, MLF1, ABI1, CBFA2T3, ARID2, ANK1, CEBPA, MAFB, ACSL3, KLF4, B2M, IL6ST, KDM6A, CHEK2, STAG1, PML, PIK3CA, ARHGEF12, AXIN1, STAT5B, FANCE, ZMYM2, SETD2, NOTCH2, MYH11, PSIP1, PATZ1, STRN, DNM2, CD79A, PTK6, FAT4, RAD50, SH3GL1, GPHN, RAD17, DDX3X, DNAJB1, ATR, ELK4, EXT1, HOXA13, BCL10, BTG2, NCOA2, PRF1, NACA, LEF1, MDM2, FOXO3, PTCH1, NSD1, TPM4, EPHA7, IDH1, GOLPH3, CACNA1D, PRCC, LMO2, KAT6B, FLNA, TCF7L2, SDHAF2, MUC16, TRIM33, KIAA1549, BMP5, ERBB2, SLC34A2, NFKBIE, HNRNPA2B1, PCBP1, WWTR1, KDM5C, ZBTB16, BCOR, TNC, NAB2, ASPM, BCL9L, PWWP2A, FAM131B, DGCR8, FOXA1, EXT2, MYB, REL, RPL10, TFE3, AFF1, LATS1, AFF4, TLX3, RUNX1T1, CHD4, MITF, NBEA, PRDM16, CREBBP, HSP90AA1, USP9X, FNBP1, CRTC1, CLIP1, WAS, SS18L1, KDM5A, ASPSCR1, KLF6, GRIN2A, NKX2-1, DDX6, GNA11, MAML2, SEPTIN9, ARHGAP5, HMGA2, MTCP1, S100A7, LRP1B, PTPRK, CDX2, MYOD1, POLD1, ELL, N4BP2, LYN, ETNK1, PIK3R1, FAT1, BCLAF1, CLTC, PLCG1, HRAS, CTNNB1, ARHGEF10, MLLT10, ZCCHC8, MSH2, PRPF40B, ATRX, SPEN, CDKN1B, H3-3A, MUTYH, MTOR, CHIC2, TRRAP, JAK2, PMS1, LPP, CYLD, CSF1R, ID3, MYO5A, STAT3, MALT1, IGF2BP2, JAZF1, TNFRSF14, TFEB, CDH11, ERG, FKBP9, FLCN, SGK1, HIP1, MAF, NR4A3, MYC, KDSR, AMER1, EBF1, CBFB, EIF1AX, TRIM27, FBXW7, NFKB2, NT5C2, RAP1B, TNFAIP3, FEV, POT1, CEP43, CSF3R, AR, KAT7, ATIC, RRAS2, BRIP1, TET2, EPS15, SF3B1, PDCD1LG2, CANT1, RAF1, TCEA1, ACVR1, ETV1, RB1, ITGAV, ZMYM3, BRD4, RALGDS, BARD1, FANCF, HOXC13, NR2F2, RHOA, MACC1, PTPN11, GPC5, SOX21, PTPN13, FES, ERCC3, BCL9, SRSF3, CDK4, CDH1, LYL1, AFF3, TSC1, LARP4B, FAS, CDKN1A, ATP2B3, CBL, IL7R, TET1, MYD88, EZR, SALL4, SH2B3, CREB1, RMI2, BAZ1A, SMAD4, NFATC2, EPAS1, BIRC6, FANCG, HIF1A, NTRK2, HOXA11, HLA-A, LRIG3, KTN1, BRCA1, H3-3B, PRDM1, MUC1, STK11, RBM10, SPECC1, MYCL, MET, EIF4A2, FOXP1, NF2, KAT6A, CTCF, SETD1B, KRAS, ARNT, CIC, PRDM2, CHCHD7, FGFR4, NCOA4, CIITA, USP8, SMAD3, NCOA1, CPEB3, GATA3, MAPK1, FGFR2, KMT2D, JAK1, MDM4, CASP8, ARHGEF10L, CCNE1, PAX7, ELF3, DAXX, ETV5, PTPRB, KIF5B, HMGA1, ZNRF3, TPM3, LCK, MAP2K1, FSTL3, FANCC, SDC4, CCNC, ABL2, TRAF7, TOP1, FBXO11, PICALM, CNTNAP2, DICER1, CHST11, NFE2L2, TGFBR2, FH, ARID1B, STAG2, ETV4, SYK, CREB3L2, ASXL2, ERBB3, RUNX1, PAX5, EML4, CDK12, SIX1, RANBP2, PAX8, NF1, TBL1XR1, CHD2, CCND1, NRG1, TERT, GNAS, ACSL6, NUMA1, MAP2K4, HOXD13, CCR7, DDIT3, CCDC6, RET, LSM14A, FGFR3, BRAF, U2AF1, RABEP1, BCL6, COL1A1, CALR, CXCR4, TFG, UBR5, VHL, MUC6, LMO1, RNF213, PAFAH1B2, RAC1, IRF4, BCL11B, EWSR1, CUX1, XPO1, SND1, KMT2C, GATA2, RAP1GDS1, TCF12, CDKN2A, RFWD3, EGFR, LEPROTL1, PPM1D, GNAQ, RBM15, EP300, TCF3, GOPC, CD74, NPM1, MYCN, PIK3R3, SHTN1, BCL7A, LATS2, SUFU, XPC, AXIN2, APOBEC3B, LMNA, BTG1, ETV6, ATP1A1, CDK6, ROBO2, CCND3, BMPR1A, ASXL1, LIFR, MLLT3, TP63, BCORL1, TSC2, CCND2, CAMTA1, TMSB4X, DDX5, NIN, PTPRD, DEK, CDKN2C, EZH2, NFIB, STIL, PLAG1, USP6, FCGR2B, CUL3

Column: mmc8.xlsx-After_validation-Unnamed_2
Genes (12): HLA-DRB5, BHMT, CD74, RARB, ANKRD22, GFI1, SNCG, HOXC8, KRT14, KRT15, CTTN, TEAD4

Column: mmc8.xlsx-Before_validation-Biomarker
Genes (16): SNCG, CXCL14, RARB, GFI1, ANKRD22, HINFP, GLB1, TEAD4, KRT15, ZEB2, BHMT, HLA-DRB5, TP53, CD74, KRT14, IRF3

Column: mmc9.xlsx-LUAD-Unnamed_3
Genes (33): RUVBL2, EZH2, EPAS1, SREBF1, ESRRA, OGT, KLF9, NFIL3, ETS1, RFX5, BACH1, FOXM1, MEN1, BHLHE40, HSF2, FOXK2, ZHX2, NELFE, ARID1A, ETV1, HIF1A, SETX, TF, AUTS2, PBX1, SMARCA4, FOSL2, PTPN11, MAZ, MYC, NIPBL, TP53, AGO2

Column: mmc9.xlsx-BC-TF
Genes (17): SNAPC1, CHD2, ZHX2, KLF4, PBX1, PRDM1, BACH1, FOSB, JUNB, FOXM1, TP53, E2F1, GTF2F1, APOBEC3B, OGT, STAG2, NELFE

Column: mmc9.xlsx-CRC-TF
Genes (37): WDHD1, MZF1, PTPN11, CHD1, FOSB, PRPF4, BRD4, AUTS2, HDAC1, SP1, KLF10, NIPBL, RAD51, CHD2, NFIL3, HDAC2, SPDEF, ARID5B, SREBF1, NELFE, EMSY, RXRA, MORC2, JUND, EGR1, SNAPC1, E2F1, OGT, DDX21, PHF8, NR2C2, KDM1A, KLF4, ATF3, DPF1, ZNF768, USF2

Column: mmc9.xlsx-GC-TF
Genes (27): PBX1, EGR1, E2F1, JUN, PHF8, JUND, HDAC1, PAF1, RELA, SOX9, SP2, FOSB, RCOR1, KLF4, MYBL2, KLF1, KDM5A, ZNF592, NFIB, HSF1, NELFE, NFIL3, RARG, JUNB, MYC, PREB, BRD4

Column: mmc9.xlsx-HCC-TF
Genes (29): NELFE, MYBL2, MYC, ZNF24, FOSB, HHEX, ETS1, MED1, U2AF2, SRSF3, NR2C2, HSF1, FOXA1, BACH1, CBX8, JUN, EZH2, ZNF768, RFX5, SPDEF, KDM5A, SP1, JUND, PTPN11, NFIL3, RB1, ZNF512B, DDX21, PAF1
